Paper: PMC8770739
Gene lists read by software from the paper's tables and supplementary files (Rummagene). Names were converted to human gene symbols, whatever the organism studied; row order is not kept.

Column: fgene-12-788417.nxml--Gene
Caption: GSE150910 dataset. As the result, seven down-regulated DEGs and thirteen up-regulated DEGs were detected (**Table 3**)  Ferroptosis differentially expressed genes of IPFDownregulated genesNOS2HBA1CAV1EPAS1CDO1JUNSLC2A12Upregulated genesCDKN2ASLC7A5GPX2CA9SLC2A1RGS4GDF15ALOX15HNF4APROM2TP63DRD5NGB
Genes (20): PROM2, TP63, JUN, GDF15, CDKN2A, EPAS1, GPX2, DRD5, HBA1, CA9, CAV1, RGS4, SLC7A5, CDO1, HNF4A, SLC2A12, ALOX15, NGB, SLC2A1, NOS2
